Paper: PMC7751255
Source: Rummagene, which extracts columns of genes from supplementary tables. Genes are given as human symbols even where the study used another organism, and not in the table's order.

Column: medscimonit-26-e923533.nxml--Gene_symbol
Caption: VEGFA, EGFR, IL1B, MYC, MMP9, EGF, CCND1, CXCL8, PTGS2, MAPK14, FOS, IL10, and RELA (**Table 2**)  Seventeen hub targets of Anoectochilus roxburghii (AR) against liver injury identified by topological analysisIL6JUNTNFATP53VEGFAEGFRIL1BMYCMMP9EGFCCND1CXCL8PTGS2MAPK14FOSIL10RELA
Genes (17): EGFR CXCL8 RELA PTGS2 VEGFA MAPK14 CCND1 EGF MMP9 TP53 IL10 TNF FOS IL1B IL6 MYC JUN
